Paper: PMC6592777 (part 12 of 13)
Gene lists read by software from the paper's tables and supplementary files (Rummagene). Names were converted to human gene symbols, whatever the organism studied; row order is not kept.

Column: NIHMS1525330-supplement-Dataset_5.xlsx-Protein_abundance_KB02-SLF-Unnamed_2
Caption: cells revealed selective degradation of BRD4, but not BRD2 or BRD3 (Fig. 6h and **Supplementary Dataset 5**)
Genes (2148): AAAS, AAMP, AAR2, AARS1, AARS2, AASDHPPT, AASS, ABCD3, ABCE1, ABCF1, ABCF2, ABHD10, ABHD11, ACAA1, ACAA2, ACACA, ACAD9, ACADM, ACADSB, ACAT1, ACAT2, ACBD3, ACIN1, ACLY, ACO2, ACOT7, ACOX1, ACP1, ACSL3, ACSL4, ACTB, ACTBL2, ACTL6A, ACTN1, ACTN4, ACTR1A, ACTR2, ACTR3, ADAR, ADD1, ADH5, ADI1, ADISSP, ADK, ADNP, ADRM1, ADSL, ADSS2, AFDN, AFG3L2, AGFG1, AGK, AGL, AGPS, AHCY, AHCYL1, AHNAK, AHSA1, AIFM1, AIMP1, AIMP2, AIP, AK1, AK2, AK3, AK4, AKAP1, AKAP12, AKAP8L, AKR1B1, AKR7A2, ALCAM, ALDH16A1, ALDH18A1, ALDH1B1, ALDH2, ALDH7A1, ALDH9A1, ALDOA, ALG5, ALKBH5, ALYREF, AMOT, ANAPC7, ANKFY1, ANKHD1, ANKRD17, ANKRD28, ANLN, ANP32A, ANP32B, ANP32E, ANXA1, ANXA11, ANXA2, ANXA5, ANXA6, ANXA7, AP1B1, AP1G1, AP2A1, AP2A2, AP2B1, AP2M1, AP3B1, AP3D1, AP3M1, APEX1, API5, APIP, APMAP, APOO, APRT, AQR, ARCN1, ARF1, ARF4, ARF5, ARF6, ARFGAP1, ARFIP1, ARHGAP17, ARHGDIA, ARHGEF1, ARL1, ARL3, ARL6IP5, ARMC6, ARPC1A, ARPC1B, ARPC2, ARPC3, ARPC4, ARPC4-TTLL3, ARPC5, ASH2L, ASNS, ATAD3A, ATAD3B, ATAD3C, ATG3, ATIC, ATOX1, ATP13A1, ATP1A1, ATP1B3, ATP2A2, ATP2A3, ATP2B1, ATP5F1A, ATP5F1B, ATP5F1C, ATP5F1D, ATP5ME, ATP5MG, ATP5MK, ATP5PB, ATP5PD, ATP5PO, ATP6AP1, ATP6AP2, ATP6V0D1, ATP6V1A, ATP6V1B2, ATP6V1C1, ATP6V1E1, ATP6V1H, ATXN10, ATXN2L, BAG2, BAG3, BAG6, BANF1, BAX, BAZ1A, BCAP31, BCAS2, BCAT1, BCCIP, BCLAF1, BID, BLMH, BLOC1S3, BLVRA, BLVRB, BOD1L1, BOLA2B, BPNT1, BPTF, BRAT1, BRD2, BRD3, BRD4, BROX, BSG, BTF3, BTF3L4, BUB3, BUD31, BYSL, BZW1, BZW2, C1QBP, CA2, CA8, CAB39, CACYBP, CAD, CALD1, CALR, CALU, CAMK2D, CAND1, CAND2, CANX, CAP1, CAPN1, CAPN2, CAPNS1, CAPRIN1, CAPZA1, CAPZA2, CAPZB, CARHSP1, CARM1, CARS1, CASP2, CAT, CBFB, CBR1, CBS, CBX1, CBX3, CBX5, CCAR1, CCAR2, CCDC12, CCDC124, CCDC43, CCDC47, CCDC51, CCNB1, CCT2, CCT3, CCT4, CCT5, CCT6A, CCT7, CCT8, CD2AP, CD2BP2, CD59, CD81, CDC123, CDC27, CDC37, CDC40, CDC42, CDC5L, CDC73, CDH2, CDK1, CDK2, CDK2AP1, CDK4, CDK5, CDK6, CDKN2A, CDV3, CELF1, CEP170, CEP55, CETN2, CFAP298, CFL1, CFL2, CGGBP1, CHAF1A, CHCHD2, CHCHD3, CHD1L, CHD3, CHD4, CHD8, CHERP, CHID1, CHMP4B, CHMP5, CHMP7, CHORDC1, CHP1, CHTOP, CIAO2B, CIAPIN1, CIP2A, CIRBP, CISD2, CITED1, CKAP4, CKAP5, CKB, CKMT1B, CLASP1, CLIC1, CLIC4, CLINT1, CLNS1A, CLPB, CLPP, CLPTM1, CLPX, CLTA, CLTC, CLTCL1, CMPK1, CNBP, CNDP2, CNN3, CNOT1, CNOT10, CNP, CNPY2, COG1, COLGALT1, COMT, COPA, COPB1, COPB2, COPE, COPG1, COPS2, COPS3, COPS4, COPS5, COPS6, COPS7B, COPS8, COPZ1, COQ8A, CORO1B, CORO1C, CORO7, COTL1, COX4I1, COX5A, COX6C, COX7A2, COXFA4, CPD, CPNE1, CPNE3, CPOX, CPSF1, CPSF2, CPSF3, CPSF6, CPSF7, CPT2, CRK, CRKL, CRLF3, CRYZ, CS, CSDE1, CSE1L, CSK, CSNK1A1, CSNK1A1L, CSNK1E, CSNK2A1, CSNK2B, CSTB, CSTF1, CSTF2, CSTF2T, CSTF3, CTBP1, CTBP2, CTCF, CTNNA1, CTNNB1, CTNNBL1, CTNND1, CTPS1, CTPS2, CTSC, CTSD, CTTN, CUL1, CUL3, CUL4A, CUL4B, CUTA, CWC27, CYB5R3, CYC1, CYCS, CYFIP1, CYFIP2, CYP2R1, CYRIB, CZIB, DAP3, DARS1, DARS2, DAZAP1, DBN1, DBNL, DBR1, DBT, DCAF7, DCP1A, DCPS, DCTN1, DCTN2, DCTN4, DCTPP1, DCUN1D5, DCXR, DDB1, DDI2, DDOST, DDRGK1, DDT, DDX1, DDX17, DDX19A, DDX20, DDX21, DDX23, DDX39A, DDX39B, DDX3X, DDX41, DDX42, DDX46, DDX5, DDX50, DDX6, DEK, DFFA, DHCR24, DHFR, DHTKD1, DHX15, DHX16, DHX30, DHX36, DHX40, DHX9, DIAPH1, DIAPH3, DIDO1, DIS3, DKC1, DLAT, DLD, DLG1, DLST, DNAAF5, DNAJA1, DNAJA2, DNAJA3, DNAJB1, DNAJB11, DNAJB6, DNAJC11, DNAJC17, DNAJC2, DNAJC3, DNAJC7, DNAJC8, DNAJC9, DNM1L, DNM2, DNM3, DNMT1, DNPH1, DOCK7, DOHH, DPF2, DPP3, DPY30, DPYSL2, DPYSL5, DR1, DRAP1, DRG1, DRG2, DSG2, DSP, DSTN, DTYMK, DUSP3, DUT, DYNC1H1, DYNC1I2, DYNC1LI1, DYNC1LI2, DYNLL1, DYNLL2, DYNLRB1, DYNLT1, ECH1, ECHDC1, ECHS1, ECI1, ECI2, ECPAS, EDC3, EDC4, EDF1, EEA1, EEF1A1, EEF1A2, EEF1B2, EEF1D, EEF1E1, EEF1G, EEF2, EFTUD2, EGLN1, EHD1, EHD4, EIF1, EIF1AY, EIF1B, EIF2A, EIF2AK2, EIF2B1, EIF2B2, EIF2B3, EIF2B5, EIF2S1, EIF2S2, EIF2S3, EIF3A, EIF3B, EIF3CL, EIF3D, EIF3E, EIF3F, EIF3G, EIF3H, EIF3I, EIF3J, EIF3K, EIF3L, EIF3M, EIF4A1, EIF4A2, EIF4A3, EIF4B, EIF4E, EIF4G1, EIF4G2, EIF4G3, EIF4H, EIF5, EIF5A2, EIF5AL1, EIF5B, EIF6, ELAC2, ELAVL1, ELOB, ELOC, EMC1, EMC4, EMC7, EMD, EML4, ENAH, ENO1, EPB41L2, EPB41L3, EPHX1, EPRS1, EPS15L1, ERGIC1, ERH, ERLIN1, ERLIN2, ERO1A, ERP29, ERP44, ESD, ESYT1, ETF1, ETFA, ETFB, EWSR1, EXOSC4, EXOSC5, EXOSC7, EZR, FABP5, FAF2, FAM120A, FAM162A, FAM3C, FAM50A, FANCI, FARSA, FARSB, FASN, FASTKD2, FASTKD4, FAU, FBL, FDFT1, FDPS, FEN1, FERMT2, FH, FHL1, FHL2, FIP1L1, FKBP10, FKBP1A, FKBP2, FKBP3, FKBP4, FKBP5, FKBP8, FLII, FLNA, FLNB, FLNC, FMR1, FOXK2, FSCN1, FTO, FUBP1, FUBP3, FUS, FXR1, FXR2, G3BP1, G3BP2, G6PD, GABARAPL2, GAK, GALK1, GANAB, GAPDH, GAPVD1, GART, GATAD2A, GATAD2B, GATD3, GCN1, GCSH, GDI1, GDI2, GEMIN4, GEMIN5, GET3, GFM1, GFM2, GFPT1, GGA1, GGCT, GGH, GID8, GIGYF2, GINS2, GINS4, GIPC1, GLA, GLB1, GLO1, GLOD4, GLRX3, GLRX5, GLS, GLUD1, GLUL, GMDS, GMFB, GMPPA, GMPPB, GMPS, GNA11, GNAI1, GNAI2, GNAI3, GNB1, GNB2, GNB4, GNL1, GNPDA1, GNPNAT1, GOLGA2, GOLGA3, GOLGB1, GOLPH3, GOLPH3L, GORASP2, GOT1, GOT2, GPHN, GPI, GPKOW, GPS1, GRB2, GRHPR, GRPEL1, GRSF1, GRWD1, GSPT1, GSPT2, GSR, GSS, GSTK1, GSTM2, GSTM3, GSTO1, GSTP1, GTF2B, GTF2F1, GTF2F2, GTF2I, GTF3C1, GTPBP1, GUK1, GYS1, H1-2, H2AC1, H2AC20, H2AC21, H2AC25, H2AX, H2AZ1, H2AZ2, H2BC13, H2BC21, H3-7, H3C12, H4C16, HACD3, HACL2, HADH, HADHA, HADHB, HAGH, HARS1, HARS2, HAT1, HAX1, HBS1L, HCCS, HCFC1, HDAC1, HDAC2, HDGF, HDHD5, HDLBP, HEATR1, HEATR3, HEBP2, HECTD1, HELLS, HEXB, HEXIM1, HGH1, HGS, HIBADH, HIBCH, HIKESHI, HINT1, HINT2, HIP1R, HK1, HK2, HLA-A, HMBS, HMCES, HMGA1, HMGB1, HMGB2, HMGB3, HMGCS1, HMGN1, HMGN2, HMOX2, HNRNPA0, HNRNPA1, HNRNPA1L2, HNRNPA2B1, HNRNPA3, HNRNPAB, HNRNPC, HNRNPD, HNRNPDL, HNRNPF, HNRNPH1, HNRNPH2, HNRNPH3, HNRNPK, HNRNPL, HNRNPLL, HNRNPM, HNRNPR, HNRNPU, HNRNPUL1, HNRNPUL2, HPRT1, HS1BP3, HSBP1, HSD17B10, HSD17B12, HSD17B4, HSDL2, HSP90AA1, HSP90AB1, HSP90B1, HSPA14, HSPA1B, HSPA1L, HSPA2, HSPA4, HSPA4L, HSPA5, HSPA6, HSPA8, HSPA9, HSPBP1, HSPD1, HSPE1, HSPH1, HTATSF1, HUWE1, HYOU1, IARS1, IARS2, IBA57, IDE, IDH1, IDH2, IDH3A, IDH3B, IDH3G, IDI1, IFT27, IGF2BP1, IGF2BP2, IGF2BP3, IGF2R, IK, ILF2, ILF3, ILKAP, IMMT, IMPDH1, IMPDH2, INTS14, INTS3, IPO11, IPO4, IPO5, IPO7, IPO9, IQGAP1, IRF2BP1, IRF2BP2, IRS4, ISOC1, ISOC2, ITGB1, ITPA, IVD, JMJD6, JUP, KARS1, KCMF1, KCTD12, KDM1A, KDM3B, KHDRBS1, KHSRP, KIF11, KIF2A, KIF2C, KIF4A, KIF5B, KIN, KLC1, KLC2, KLC4, KPNA1, KPNA2, KPNA3, KPNA4, KPNA6, KPNB1, KRT8, KTN1, KYAT3, LACTB2, LAMP2, LAMTOR1, LAMTOR5, LAP3, LARP1, LARP4, LARP7, LARS1, LASP1, LBR, LCP1, LDHA, LDHB, LETM1, LIG3, LIMA1, LIN7C, LMAN1, LMAN2, LMNA, LMNB1, LMNB2, LONP1, LPCAT1, LRBA, LRPAP1, LRPPRC, LRRC40, LRRC47, LRRC59, LSM1, LSM12, LSM2, LSM6, LTA4H, LTV1, LUC7L, LUC7L2, LUC7L3, LYAR, LYPLA1, MACROH2A1, MACROH2A2, MAD2L1, MAGED1, MAGED2, MAGOHB, MANF, MAP1B, MAP2K1, MAP2K2, MAP2K4, MAP4, MAPK1, MAPK14, MAPK3, MAPRE1, MAPRE2, MARCKS, MARK2, MAT2A, MAT2B, MATR3, MBD3, MCCC2, MCM2, MCM3, MCM4, MCM5, MCM6, MCM7, MCMBP, MCTS1, MDC1, MDH1, MDH2, MDN1, ME1, ME2, MED4, METAP1, METAP2, METTL13, MFAP1, MGME1, MGST3, MIA3, MIF, MIPEP, MIX23, MKRN2, MMAB, MMS19, MMUT, MOB1A, MOB1B, MOCS2, MOGS, MORF4L1, MPI, MPST, MRE11, MRFAP1, MRI1, MRPL1, MRPL10, MRPL11, MRPL13, MRPL14, MRPL15, MRPL17, MRPL19, MRPL2, MRPL28, MRPL32, MRPL37, MRPL39, MRPL4, MRPL41, MRPL47, MRPL49, MRPL50, MRPL9, MRPS11, MRPS16, MRPS17, MRPS22, MRPS23, MRPS25, MRPS27, MRPS28, MRPS30, MRPS31, MRPS34, MRPS35, MRPS6, MRPS7, MRPS9, MRRF, MSH2, MSH6, MSI1, MSI2, MSN, MT-CO2, MTA1, MTA2, MTAP, MTCH2, MTHFD1, MTHFD1L, MTHFD2, MTPN, MTREX, MTX1, MTX2, MYBBP1A, MYCBP, MYDGF, MYG1, MYH10, MYH11, MYH14, MYH9, MYL12B, MYL6, MYL6B, MYO1B, MYO1C, NAA10, NAA15, NAA25, NAA38, NAA50, NABP2, NACA, NAE1, NAMPT, NANS, NAP1L1, NAP1L4, NAPA, NARS1, NASP, NAXE, NCAPD2, NCAPD3, NCAPG, NCAPH, NCBP1, NCBP2, NCDN, NCOA5, NCSTN, NDRG1, NDRG3, NDUFA10, NDUFA12, NDUFA13, NDUFA2, NDUFA5, NDUFA6, NDUFA7, NDUFA8, NDUFA9, NDUFAB1, NDUFAF2, NDUFAF4, NDUFB10, NDUFS1, NDUFS2, NDUFS3, NDUFS5, NDUFS6, NDUFS7, NDUFS8, NDUFV1, NDUFV2, NEDD8, NEDD8-MDP1, NEFL, NEFM, NEK9, NELFA, NELFB, NELFCD, NENF, NFS1, NFU1, NHERF1, NHLRC2, NIF3L1, NIPSNAP1, NIT2, NKRF, NLE1, NLN, NME1, NME2, NMT1, NNT, NOB1, NOC4L, NOLC1, NOMO2, NONO, NOP56, NOP58, NOSIP, NPEPPS, NPLOC4, NPM1, NPM3, NRAS, NRBP1, NRDC, NSDHL, NSF, NSFL1C, NSUN2, NT5DC1, NT5DC2, NTMT1, NTPCR, NUBP1, NUBP2, NUBPL, NUCB1, NUCB2, NUCKS1, NUCLEOLIN, NUDC, NUDT16, NUDT21, NUDT9, NUFIP2, NUMA1, NUP107, NUP133, NUP153, NUP155, NUP160, NUP188, NUP205, NUP210, NUP214, NUP35, NUP37, NUP42, NUP43, NUP50, NUP54, NUP62, NUP85, NUP93, NUP98, NUTF2, NXF1, OAT, OCIAD1, OGA, OGDH, OGFOD1, OGT, OLA1, OPA1, ORC3, OSBP, OSGEP, OTUB1, OVCA2, OXSR1, P4HA1, P4HB, PA2G4, PABPC1, PABPC1L2B, PABPC3, PABPC4, PABPN1, PACSIN2, PAFAH1B1, PAFAH1B2, PAFAH1B3, PAICS, PAK2, PAM16, PAPOLA, PAPSS1, PAPSS2, PARD3, PARK7, PARP1, PAWR, PBDC1, PBK, PBRM1, PCBP1, PCBP2, PCM1, PCMT1, PCNA, PCNP, PCYT1A, PDAP1, PDCD10, PDCD5, PDCD6, PDCD6IP, PDCL3, PDE12, PDHA1, PDHB, PDIA3, PDIA4, PDIA6, PDLIM1, PDLIM5, PDLIM7, PDS5A, PDS5B, PDXDC1, PDXK, PDXP, PEBP1, PEF1, PELO, PELP1, PEPD, PES1, PEX14, PEX19, PFAS, PFDN1, PFDN2, PFDN5, PFDN6, PFKL, PFKM, PFKP, PFN1, PFN2, PGAM1, PGAM5, PGD, PGK1, PGLS, PGM1, PGM2, PGM3, PGP, PGRMC1, PGRMC2, PHAX, PHB1, PHB2, PHF6, PHGDH, PI4K2A, PICALM, PIN1, PIN4, PITPNA, PITPNB, PITRM1, PKM, PKN2, PLAA, PLD3, PLEC, PLIN3, PLOD1, PLOD2, PLPBP, PLRG1, PLS1, PLS3, PMPCA, PMPCB, PMVK, PNN, PNP, PNPO, PNPT1, POFUT1, POGZ, POLA1, POLA2, POLD1, POLD2, POLDIP2, POLDIP3, POLE, POLR1A, POLR1B, POLR1C, POLR2A, POLR2B, POLR2C, POLR2D, POLR2E, POLR2J, POLR3A, POP1, POR, POTEE, POTEI, POU2F1, PPA1, PPA2, PPAT, PPFIA1, PPIA, PPIB, PPID, PPIE, PPIF, PPIG, PPIH, PPIL1, PPIL3, PPIL4, PPM1G, PPME1, PPP1CA, PPP1CB, PPP1CC, PPP1R10, PPP1R12A, PPP1R14B, PPP1R7, PPP1R8, PPP2CA, PPP2R1A, PPP2R1B, PPP2R2A, PPP2R5D, PPP3CA, PPP4C, PPP4R2, PPP5C, PPP6C, PPP6R3, PPT1, PQBP1, PRDX1, PRDX2, PRDX3, PRDX4, PRDX5, PRDX6, PREP, PRIM1, PRIM2, PRKAA2, PRKAR1A, PRKAR2A, PRKAR2B, PRKCSH, PRKDC, PRMT1, PRMT3, PRMT5, PRP4K, PRPF19, PRPF3, PRPF31, PRPF4, PRPF40A, PRPF6, PRPF8, PRPS1, PRPS2, PRPSAP1, PRPSAP2, PRRC2A, PRRC2B, PRRC2C, PSAT1, PSIP1, PSMA1, PSMA2, PSMA3, PSMA4, PSMA5, PSMA6, PSMA7, PSMB1, PSMB2, PSMB3, PSMB4, PSMB5, PSMB6, PSMB7, PSMC1, PSMC2, PSMC3, PSMC4, PSMC5, PSMC6, PSMD1, PSMD10, PSMD11, PSMD12, PSMD13, PSMD14, PSMD2, PSMD3, PSMD4, PSMD6, PSMD7, PSMD8, PSME1, PSME2, PSME3, PSPC1, PSPH, PTBP1, PTCD1, PTCD3, PTGES2, PTGES3, PTMA, PTPA, PTPN1, PTRH2, PUF60, PUM1, PURA, PUS1, PUS7, PXN, PYCR1, PYCR2, PYCR3, PYGB, PYGL, PYM1, QKI, QRICH1, QTRT2, RAB10, RAB11B, RAB14, RAB1A, RAB1B, RAB21, RAB2A, RAB35, RAB3GAP1, RAB3GAP2, RAB5A, RAB5B, RAB5C, RAB7A, RAC1, RAC3, RACK1, RAD21, RAD23A, RAD23B, RAD50, RADX, RAE1, RALA, RALY, RAN, RANBP1, RANBP2, RANBP3, RANGAP1, RAP1A, RAP1B, RAP1GDS1, RARS1, RAVER1, RBBP4, RBBP6, RBBP7, RBFOX2, RBM10, RBM12, RBM12B, RBM14, RBM15, RBM17, RBM22, RBM25, RBM26, RBM27, RBM3, RBM33, RBM39, RBM4, RBM42, RBM7, RBM8A, RBMX, RBMXL1, RCC1, RCC2, RCN1, RCN2, RDH11, RDH14, RDX, RECQL, REEP5, REXO2, RFC1, RFC2, RFC3, RFC4, RFC5, RGPD3, RGPD6, RHEB, RHOA, RIF1, RING1, RNASEH2A, RNASEH2B, RNF2, RNF20, RNF40, RNH1, RNPEP, RNPS1, RO60, ROCK1, RPA1, RPA2, RPA3, RPAP3, RPIA, RPL10, RPL10A, RPL11, RPL12, RPL13, RPL14, RPL17, RPL19, RPL21, RPL22, RPL22L1, RPL23, RPL23A, RPL24, RPL26, RPL27, RPL3, RPL31, RPL32, RPL38, RPL4, RPL5, RPL6, RPL7A, RPL8, RPLP0, RPLP1, RPLP2, RPN1, RPN2, RPP30, RPRD1A, RPRD1B, RPRD2, RPS10, RPS11, RPS12, RPS13, RPS14, RPS15, RPS15A, RPS16, RPS17, RPS18, RPS19, RPS2, RPS20, RPS21, RPS23, RPS24, RPS25, RPS27, RPS27A, RPS3, RPS3A, RPS4X, RPS5, RPS6, RPS7, RPS8, RPS9, RPSA2, RRBP1, RRM1, RRM2, RRP12, RSU1, RTCA, RTCB, RTF2, RTN3, RTN4, RTRAF, RUFY1, RUVBL1, RUVBL2, S100A11, SACM1L, SAE1, SAFB, SAFB2, SAMHD1, SAMM50, SAP18, SAP30BP, SAR1A, SAR1B, SARS2, SART1, SART3, SBDS, SCAMP3, SCCPDH, SCFD1, SCML2, SCP2, SCRIB, SCRN1, SCYL1, SCYL2, SDCBP, SDF2L1, SDHA, SDHB, SEC13, SEC16A, SEC23A, SEC23B, SEC23IP, SEC24A, SEC24B, SEC24C, SEC31A, SEC61B, SEPHS1, SERBP1, SERPINB6, SERPINH1, SET, SETD3, SF1, SF3A1, SF3A2, SF3A3, SF3B1, SF3B2, SF3B3, SF3B4, SF3B5, SF3B6, SFPQ, SFXN1, SGTA, SH3BGRL, SH3BGRL2, SH3GL1, SH3GLB1, SHMT1, SHMT2, SIN3A, SKIC8, SKP1, SLC12A2, SLC16A1, SLC1A5, SLC25A1, SLC25A10, SLC25A11, SLC25A13, SLC25A24, SLC25A3, SLC25A4, SLC25A5, SLC25A6, SLC39A14, SLC3A2, SLC4A1AP, SLC7A1, SLIRP, SLK, SLX9, SMAP1, SMAP2, SMARCA4, SMARCA5, SMARCC1, SMARCC2, SMARCD2, SMARCE1, SMC1A, SMC2, SMC3, SMC4, SMC6, SMCHD1, SMN1, SMN2, SMNDC1, SMS, SMU1, SND1, SNRNP200, SNRNP40, SNRNP70, SNRPA, SNRPA1, SNRPB, SNRPB2, SNRPC, SNRPD1, SNRPD2, SNRPD3, SNRPE, SNRPG, SNRPN, SNU13, SNW1, SNX1, SNX12, SNX2, SNX27, SNX3, SNX5, SNX6, SOD2, SON, SORD, SPAG7, SPAG9, SPART, SPC24, SPCS2, SPEN, SPR, SPTAN1, SPTBN1, SPTLC1, SPTLC2, SQSTM1, SRCAP, SREK1, SRI, SRM, SRP14, SRP19, SRP54, SRP68, SRP72, SRP9, SRPK1, SRPRA, SRPRB, SRRM1, SRRM2, SRRT, SRSF1, SRSF10, SRSF11, SRSF2, SRSF3, SRSF4, SRSF5, SRSF6, SRSF7, SRSF9, SSB, SSBP1, SSR1, SSR4, SSRP1, SSU72, ST13, STAG2, STAT1, STAT3, STAU1, STEEP1, STIP1, STK24, STK26, STK4, STMN1, STOML2, STRAP, STRBP, STT3A, STT3B, STUB1, STX12, STX4, STXBP3, SUB1, SUCLA2, SUCLG1, SUCLG2, SUGP2, SUGT1, SUPT16H, SUPT4H1, SUPT5H, SUPT6H, SUPV3L1, SURF4, SYAP1, SYMPK, SYNCRIP, TAB1, TACO1, TAF15, TAGLN2, TALDO1, TARDBP, TARS1, TARS3, TBC1D4, TBCA, TBCB, TBCE, TBL1X, TBL1XR1, TBL2, TCAF1, TCEA1, TCERG1, TCF25, TCOF1, TCP1, TECR, TELO2, TERF2IP, TES, TFAM, TFCP2, TFG, TFIP11, TFRC, THOC1, THOC2, THOC3, THOC5, THOC6, THOP1, THRAP3, THUMPD1, TIA1, TIAL1, TIGAR, TIMM10, TIMM13, TIMM44, TIMM50, TIMMDC1, TIPRL, TJP1, TK1, TKT, TLE1, TLE4, TLN1, TLN2, TM9SF2, TM9SF3, TM9SF4, TMCO1, TMED10, TMED2, TMED4, TMED5, TMED9, TMEM109, TMEM11, TMEM126A, TMEM256, TMEM263, TMEM41B, TMEM43, TMOD3, TMPO, TMX1, TNPO1, TNPO2, TNPO3, TOM1, TOMM22, TOMM34, TOMM40, TOMM70, TOP1, TOP2A, TOP2B, TOR1AIP1, TOR1AIP2, TP53, TP53RK, TPD52, TPD52L2, TPI1, TPM3, TPM4, TPP1, TPP2, TPR, TPT1, TPX2, TRA2A, TRA2B, TRAP1, TRIM24, TRIM28, TRIP12, TRIP13, TRMT1, TRMT10C, TRMT112, TRMT1L, TSFM, TSG101, TSLIG3A, TSLIG3B, TSN, TSNAX, TSPYL1, TSR1, TTC1, TTC4, TTC9C, TTLL12, TUBA1A, TUBA4A, TUBA8, TUBB, TUBB1, TUBB2B, TUBB3, TUBB4B, TUBB6, TUBB8, TUBG1, TUBGCP2, TUFM, TWF1, TWF2, TXLNA, TXLNG, TXN, TXNDC12, TXNDC17, TXNDC5, TXNL1, TXNRD1, TYMS, U2AF1, U2AF2, U2SURP, UAP1, UBA1, UBA2, UBA3, UBA5, UBA6, UBAP2, UBAP2L, UBE2A, UBE2C, UBE2D2, UBE2D3, UBE2G2, UBE2I, UBE2K, UBE2L3, UBE2M, UBE2N, UBE2O, UBE2S, UBE2T, UBE2V1, UBE2V2, UBL4A, UBQLN1, UBQLN2, UBQLN4, UBR4, UBXN1, UBXN7, UCHL1, UCHL3, UCHL5, UCK2, UFC1, UFD1, UFL1, UFM1, UGDH, UGGT1, UGP2, UHRF1, UMPS, UNC45A, UPF1, UQCRB, UQCRC1, UQCRC2, UQCRFS1, UROD, USO1, USP10, USP15, USP19, USP39, USP5, USP7, USP9X, VAC14, VAMP7, VAPA, VAPB, VARS1, VAT1, VBP1, VCL, VCP, VDAC1, VDAC2, VDAC3, VIM, VPS25, VPS26A, VPS33A, VPS35, VPS45, VPS4A, VPS4B, VPS53, VTA1, WAPL, WARS1, WBP11, WDR1, WDR12, WDR26, WDR33, WDR44, WDR5, WDR6, WDR70, WDR77, WDR82, XPNPEP1, XPO1, XPO5, XPO7, XPOT, XRCC1, XRCC5, XRCC6, XRN2, YARS1, YARS2, YBX1, YBX3, YEATS2, YEATS4, YLPM1, YME1L1, YRDC, YTHDF1, YTHDF2, YWHAB, YWHAE, YWHAG, YWHAH, YWHAQ, YWHAZ, YY1, ZC3H11A, ZC3H14, ZC3H15, ZC3H4, ZC3HAV1, ZC3HAV1L, ZC3HC1, ZFR, ZMPSTE24, ZNF207, ZNF24, ZNF326, ZNF503, ZNF638, ZNF703, ZPR1, ZRANB2, ZW10, ZYX

Column: NIHMS1525330-supplement-Dataset_5.xlsx-KB02-JQ1_increased_abundance-20uM_KB02-JQ1
Caption: cells revealed selective degradation of BRD4, but not BRD2 or BRD3 (Fig. 6h and **Supplementary Dataset 5**)
Genes (10): BRD2, DNAJB1, HSPA5, LMNA, NOP56, OAT, PDLIM7, RBM4, RPA3, SLC1A5

Column: NIHMS1525330-supplement-Dataset_1.xlsx-KB02-SLF_10_µM_in_situ_Rep1-Symbol
Caption: engaged (> 75%) by KB02-SLF (10 µM, 2 h) in HEK293T cells by isoTOP-ABPP (**Supplementary Dataset 1**)
Genes (1650): AARS1, AARSD1, ABCB7, ABCD3, ABCF2, ABCF3, ABHD12, ABITRAM, ABL1, ABRACL, ACAA1, ACAA2, ACACA, ACAT1, ACBD3, ACBD6, ACLY, ACOT2, ACOT7, ACOX1, ACSF2, ACSL3, ACTB, ACTN1, ACTR10, ACTR2, ACTR3, ADAR, ADD1, ADH5, ADI1, ADISSP, ADK, ADSL, AEN, AFAP1, AFF4, AFG2A, AGFG1, AGPS, AHCY, AHCYL1, AHCYL2, AHSA1, AHSG, AIMP2, AIP, AK2, AKAP1, AKAP8, AKAP8L, AKT2, ALDH18A1, ALDH1B1, ALDH5A1, ALDH7A1, ALDOA, ALG13, ALG3, ALKBH4, ALKBH5, ALKBH8, AMMECR1L, AMOT, AMPD2, ANAPC10, ANAPC16, ANAPC5, ANAPC7, ANK3, ANKFY1, ANKHD1, ANKLE2, ANKRD17, ANKRD39, ANKRD54, ANLN, ANXA5, ANXA7, AP1B1, AP1G1, AP2B1, AP3M1, AP4E1, APBB1, APEH, APIP, APOBEC3C, APRT, APTX, AQR, ARAF, ARCN1, ARF4, ARF5, ARFGAP1, ARFGAP3, ARFRP1, ARHGAP19, ARHGEF2, ARID1A, ARL1, ARL2BP, ARL3, ARL6IP1, ARL6IP4, ARL6IP6, ARL8A, ARL8B, ARPC1A, ARPC4, ARPC4-TTLL3, ARPIN-AP3S2, AS3MT, ASCC3, ASF1B, ASH2L, ASRGL1, ATAD1, ATG13, ATG3, ATG4B, ATOX1, ATP1A1, ATP1A2, ATP2A2, ATP5F1E, ATP5PD, ATP5PO, ATP6V1A, ATP6V1G1, ATPAF1, ATXN10, ATXN2, ATXN7L3B, AUP1, AURKA, AURKB, AURKC, AVEN, AXIN1, BACC1, BAG3, BAG5, BAMBI, BBX, BCAS2, BCAT1, BCCIP, BCL10, BCOR, BCR, BID, BIRC6, BLOC1S2, BLOC1S3, BLOC1S4, BLOC1S5, BLVRA, BOD1, BOD1L1, BOLA1, BOLA3, BOP1, BORCS6, BORCS7, BPNT1, BRAT1, BRCC3, BRD7, BRK1, BSDC1, BTBD10, BTF3, BUB1, BUB1B, BUB3, BZW1, BZW2, C12orf57, C17orf75, C18orf21, C1orf174, C1orf35, C2CD5, C3orf38, C5orf22, C8orf33, C8orf82, C9orf78, CA8, CACUL1, CACYBP, CAD, CAMK4, CAMKMT, CAND1, CAP1, CAPN2, CAPZB, CASK, CASP2, CASP3, CASP6, CBL, CBR4, CBS, CBX2, CBX3, CBX5, CBX8, CCAR2, CCDC117, CCDC138, CCDC22, CCDC50, CCDC86, CCDC97, CCNB2, CCND3, CCNH, CCT3, CCT4, CCT5, CCT6A, CCT7, CCT8, CD2AP, CD320, CDC123, CDC16, CDC25C, CDC34, CDC37, CDC42, CDC42EP1, CDC45, CDCA4, CDCA8, CDK17, CDK2, CDK4, CDK5, CDK5RAP1, CDKN2AIP, CDT1, CDX2, CELF1, CENPH, CENPI, CENPK, CENPO, CEP170, CERS5, CFAP418, CFL1, CHAF1A, CHCHD2, CHCHD3, CHD4, CHEK1, CHEK2, CHERP, CHLSN, CHM, CHMP1A, CHMP5, CHORDC1, CHRAC1, CIAO1, CIAO2B, CIAO3, CIAPIN1, CIP2A, CISD2, CITED2, CKAP5, CKB, CKMT1B, CLASP2, CLIC1, CLIC4, CLIC5, CLN5, CLNS1A, CLTB, CLTC, CLTCL1, CMAS, CMC1, CNBP, CNN2, CNN3, CNOT1, CNOT10, CNOT2, CNOT7, CNOT8, COASY, COBL, COG1, COG3, COMMD6, COMMD7, COMMD9, COMT, COPS3, COPS5, COPS6, COQ8B, CORO1C, CORO7, COX11, COXFA4, CPNE1, CPNE3, CPOX, CPSF3, CPT1A, CPTP, CRBN, CRKL, CRLF3, CSE1L, CSK, CSNK2A2, CSRP2, CSTB, CSTF2T, CTBP2, CTIF, CTPS1, CTSC, CTSD, CTTN, CTU1, CUL3, CUL4B, CUTC, CWF19L1, CXorf38, CYB5B, CYFIP1, CYP51A1, CYRIB, DARS1, DBN1, DBNL, DCAF1, DCAF12, DCAF16, DCAF8, DCK, DCTN1, DCTN2, DCTN3, DCTPP1, DCUN1D1, DCUN1D5, DCXR, DDA1, DDI2, DDT, DDTL, DDX1, DDX10, DDX17, DDX19A, DDX19B, DDX20, DDX24, DDX3X, DDX3Y, DDX4, DDX5, DDX50, DDX51, DDX54, DDX6, DENND4C, DENR, DESI1, DFFA, DFFB, DGCR6L, DGCR8, DGUOK, DHCR24, DHPS, DHX30, DHX36, DHX57, DHX9, DIAPH1, DICER1, DIP2A, DIS3, DLD, DLG1, DNAAF10, DNAAF2, DNAAF5, DNAJA1, DNAJC1, DNAJC2, DNAJC21, DNAJC30, DNAJC7, DNM1L, DNM2, DNMT1, DNPEP, DOHH, DPCD, DPH1, DPH6, DPYSL2, DRAM2, DRAP1, DRG1, DSC2, DSG2, DSTN, DTL, DTNA, DTWD1, DUS2, DUS3L, DUS4L, DUSP11, DUSP12, DUT, DYNC1H1, DYNC1LI1, DYNC1LI2, DYNLL1, E2F5, EARS2, ECHS1, ECI2, ECT2, EDARADD, EDC3, EDC4, EEF1A1, EEF1A2, EEF1G, EEF2, EEF2KMT, EEFSEC, EIF1, EIF1AD, EIF2AK1, EIF2B1, EIF2B3, EIF2B4, EIF2D, EIF2S3, EIF3A, EIF3B, EIF3CL, EIF3D, EIF3F, EIF3G, EIF3H, EIF3I, EIF3J, EIF3K, EIF3M, EIF4A1, EIF4E, EIF4ENIF1, EIF4G1, EIF4G3, EIF5, EIF5AL1, EIF6, ELAC2, ELL, ELOB, ELP1, ELP2, ELP4, ELP6, EML4, EN2, ENGASE, ENTR1, EPB41L2, EPRS1, ERAL1, ERC1, ERCC3, ERH, ERLIN1, ERLIN2, ERO1A, ERP44, ETFA, ETFB, ETHE1, ETNK2, EWSR1, EXOC2, EXOSC1, EXOSC3, EXOSC4, EXOSC6, EXOSC7, FABP5, FADD, FAM117B, FAM120A, FAM222B, FAM86B1, FAM86B2, FANCD2, FARSA, FARSB, FASN, FASTKD2, FASTKD5, FBL, FBXO22, FBXO30, FDFT1, FDX2, FGFR1OP2, FHL1, FHL2, FHOD1, FIGNL1, FIP1L1, FKBP5, FLAD1, FLCN, FLNA, FLNB, FLYWCH2, FNBP1L, FOXC1, FOXK1, FOXN3, FPGS, FSTL1, FUBP1, FUBP3, G6PD, GADD45GIP1, GAK, GAMT, GAPDH, GAPVD1, GART, GATA6, GATAD2B, GATD1, GBA1, GCDH, GCLC, GCLM, GCN1, GDE1, GDI2, GEMIN2, GEMIN7, GET4, GFM1, GFPT1, GFUS, GGA2, GINS3, GLA, GLI3, GLRX, GLRX2, GLRX3, GLRX5, GLUD1, GMPPB, GMPR2, GMPS, GNB1L, GNB2, GNB4, GNL3, GNL3L, GNPAT, GOLPH3L, GOPC, GORAB, GPATCH4, GPHN, GPKOW, GPN3, GPSM1, GPT2, GRB2, GRPEL1, GRPEL2, GRSF1, GRWD1, GSK3B, GSPT2, GSR, GSTK1, GSTM3, GSTO1, GSTP1, GTF2E2, GTF2F2, GTF3C1, GTF3C3, GTPBP1, GTPBP2, GTSE1, GTSF1, GYS1, H3-3B, HADHB, HARS1, HAT1, HAUS7, HAUS8, HCCS, HCFC1, HDAC1, HDAC2, HDGF, HDHD3, HDLBP, HEATR3, HECTD1, HELLS, HELZ, HEXIM1, HGH1, HINT3, HK1, HK2, HLA-C, HLTF, HMCES, HMG20B, HMGB1, HMGB2, HMGB3, HMGCL, HMOX2, HNRNPA3, HNRNPF, HNRNPH1, HNRNPH2, HNRNPK, HNRNPL, HNRNPLL, HNRNPM, HNRNPR, HNRNPU, HNRNPUL2, HOXA11, HOXA13, HOXB6, HOXC10, HOXD13, HPCA, HPCAL1, HPRT1, HS1BP3, HSDL2, HSF1, HSP90AA1, HSP90AB1, HSPA1B, HSPA4, HSPA9, HSPBP1, HSPD1, HSPH1, HUS1, HUWE1, IAH1, IBA57, ID1, ID4, IDH1, IDH2, IFIT5, IFT27, IFT52, IK, IKBKG, IL17RA, ILK, ILKAP, IMPDH2, INA, INCENP, INPP4A, INPP5K, INTS12, INTS7, IP6K1, IPO5, IPO7, IRGQ, IRS4, ISCA2, ISCU, ISOC2, ITPA, IVNS1ABP, KCTD12, KCTD3, KDM3B, KDM6A, KEAP1, KHNYN, KIF18B, KIF1A, KIF1B, KIF2C, KIF3A, KIFBP, KIFC1, KIN, KLC1, KLC4, KLF16, KNOP1, KNSTRN, KPNA2, KPNA4, L2HGDH, L3HYPDH, LACTB2, LAMTOR5, LANCL2, LAP3, LARP1, LARP4, LARP4B, LARS1, LAS1L, LCMT1, LCP1, LDHA, LDHB, LEF1, LEPROT, LGMN, LIG1, LIG3, LIMA1, LIMD1, LIMS1, LIN28B, LIN7A, LIN7C, LLGL1, LRBA, LRR1, LRRC40, LRRC41, LRRC42, LRRC59, LRRFIP1, LSM12, LSM14A, LSM14B, LSM7, LUC7L2, LUZP1, LYRM7, MACF1, MACROD1, MAD2L1, MAEA, MAF, MAFA, MAFB, MAGEA1, MAGEB2, MAGED2, MAP2K1, MAP2K2, MAP2K4, MAP2K6, MAP2K7, MAP3K20, MAP3K7, MAP7, MAP7D1, MAP7D2, MAP7D3, MAPK9, MAPKAPK3, MARK3, MAT2A, MBIP, MCCC2, MCM3, MCM5, MCM9, MCMBP, MCTS1, MDC1, MDH2, MECR, MED15, MED16, MED17, MED21, MED29, MED4, MED7, MED8, MED9, MELK, MEPCE, METAP1, METAP2, METTL16, METTL2A, METTL3, MGA, MGME1, MGST1, MIA2, MICOS10, MID1IP1, MIEN1, MIF, MIF4GD, MINDY3, MINPP1, MIS18A, MIX23, MKI67, MKRN1, MLF1, MLST8, MLX, MMAB, MMADHC, MMS19, MOB4, MOCS2, MPG, MPI, MPP1, MPZL1, MRM3, MRPL21, MRPL33, MRPL39, MRPL42, MRPS11, MRPS12, MRPS18B, MRPS6, MSH2, MSH6, MSRB2, MT-ND3, MTA1, MTA3, MTCH1, MTCH2, MTFR1, MTG1, MTHFD1, MTHFD1L, MTHFD2, MTMR1, MTMR14, MTMR2, MTMR3, MVB12A, MVD, MYBBP1A, MYBL2, MYCBP2, MYH10, MYH11, MYH14, MYH9, MYL12B, MYL6, MYO1A, MYO1B, MZT1, MZT2A, MZT2B, NAA10, NAA15, NAA25, NAA30, NAA40, NACC1, NACC2, NADSYN1, NANS, NASP, NBN, NCALD, NCAPD2, NCAPD3, NCAPH, NCBP1, NCDN, NCKIPSD, NCOA5, NDC80, NDRG3, NDUFA10, NDUFA7, NDUFS1, NECAP1, NEK3, NEK7, NEK9, NEMP1, NFATC2IP, NFKB1, NFU1, NFX1, NGLY1, NHLRC2, NHP2, NIFK, NIT1, NIT2, NMD3, NME2, NME3, NMT2, NOC2L, NOL10, NOL6, NOL8, NONO, NOP56, NOP58, NOPCHAP1, NOSIP, NPM3, NR2C1, NR2F1, NR2F2, NR2F6, NRBF2, NRDC, NSA2, NSD2, NSMCE3, NSRP1, NSUN2, NT5C3B, NT5DC1, NT5DC2, NTHL1, NTMT1, NTPCR, NUB1, NUBP1, NUBP2, NUDC, NUDCD1, NUDCD2, NUDT5, NUDT8, NUF2, NUFIP1, NUFIP2, NUMB, NUP153, NUP155, NUP205, NUP214, NUP54, NUP62, NUP85, NUP93, NUP98, NUSAP1, NUTF2, NVL, OBI1, OCIAD1, OGA, OGFR, OGT, OLA1, OPA1, OPA3, ORC4, ORC6, OSBPL11, OSBPL3, OTUB1, OTUD5, OTUD6B, OTULIN, PA2G4, PABPC1, PABPC4, PABPN1, PABPN1L, PACSIN3, PAICS, PARD6G, PASK, PATZ1, PAXX, PCBP1, PCBP2, PCK2, PCLAF, PCMT1, PCNA, PDCD11, PDCD2L, PDCD4, PDCD6IP, PDCL, PDE12, PDIA3, PDK3, PDLIM5, PDS5A, PDSS2, PEBP1, PEF1, PELO, PEPD, PES1, PEX11B, PEX19, PFAS, PFKFB2, PFN2, PGK1, PGLS, PGM2L1, PGP, PGRMC1, PGRMC2, PHC2, PHF10, PHF3, PHF5A, PHGDH, PI4K2A, PIGH, PIK3C2A, PIMREG, PIN1, PINX1, PIP5K1A, PITHD1, PITPNB, PITX1, PITX2, PKM, PKN2, PLA2G4A, PLEKHA3, PLIN3, PLK1, PLPP6, PLRG1, PLS3, PMF1, PML, PMM1, PNN, POLA1, POLA2, POLD3, POLDIP3, POLE4, POLL, POLR1E, POLR2B, POLR2G, POLR2I, POM121, POM121C, POMZP3, POP1, POP5, PPA2, PPAT, PPCDC, PPIA, PPM1G, PPME1, PPP1CA, PPP1CB, PPP1CC, PPP1R3D, PPP2CA, PPP2CB, PPP2R1A, PPP2R2A, PPP2R2C, PPP2R3C, PPP3CB, PPP5C, PPP6C, PQBP1, PRAF2, PRDX4, PRDX5, PRDX6, PREP, PRKAA1, PRKAA2, PRKAB2, PRKAR2A, PRKRA, PRMT1, PRMT2IP, PROSER1, PROSER2, PRP4K, PRPF18, PRPF38B, PRPF8, PRPS1, PRPSAP1, PRR14L, PRRC2C, PRUNE1, PSMA1, PSMA4, PSMB1, PSMB2, PSMC2, PSMD1, PSMD11, PSMD12, PSMD14, PSMD2, PSMD8, PSMD9, PSME1, PSME2, PSME3, PSME3IP1, PSME4, PSMF1, PSMG2, PSMG4, PSRC1, PTBP1, PTCD3, PTGES3, PTPN1, PTPN11, PTS, PUF60, PUM1, PUS1, PUS7, PUS7L, PXN, PYCR1, PYCR2, PYCR3, PYGB, QPRT, QRSL1, QTRT2, R3HCC1, R3HDM1, RAB18, RAB21, RAB5C, RABEPK, RABGGTB, RABL3, RAC1, RAC2, RAC3, RACK1, RAD1, RAD18, RAD21, RAD50, RAD51C, RAD54B, RAE1, RAF1, RAN, RANBP10, RANBP2, RANBP9, RANGAP1, RARS1, RASSF1, RASSF2, RAVER2, RB1, RBBP7, RBM12B, RBM14, RBM22, RBM27, RBM33, RBM41, RBM48, RBM5, RBM6, RBM8A, RBMXL1, RBPJ, RCC1, RCC2, RCE1, RDH13, RECQL, REEP5, RELA, RETSAT, REXO4, RFC2, RFLNB, RFWD3, RGPD2, RGPD3, RGPD6, RHOA, RHOQ, RIF1, RILPL1, RIMOC1, RING1, RIPK1, RLIG1, RMND5A, RNF113A, RNF114, RNF2, RNF20, RNF40, RNF7, RNH1, RNPEP, RPAP1, RPAP2, RPIA, RPL10, RPL11, RPL12, RPL13A, RPL14, RPL17, RPL23, RPL24, RPL27A, RPL28, RPL3, RPL30, RPL32, RPL34, RPL36AL, RPL37, RPL4, RPL7, RPL8, RPLP0, RPN1, RPP14, RPP25, RPP25L, RPRD1A, RPRD2, RPS11, RPS12, RPS17, RPS2, RPS20, RPS21, RPS23, RPS27, RPS27A, RPS27L, RPS28, RPS3, RPS3A, RPS4X, RPS5, RPS6, RPS6KA1, RPS6KA3, RPS6KA5, RPS8, RPSA2, RRM1, RRM2, RRP1, RRP1B, RRP8, RRP9, RRS1, RSAD1, RSBN1L, RSRC2, RTN3, RTRAF, RUFY1, RUVBL1, RUVBL2, S100A11, SAAL1, SAC3D1, SAE1, SAFB, SAFB2, SAMHD1, SAMM50, SAP30BP, SART1, SAV1, SC5D, SCD5, SCLY, SCML2, SCP2, SCRN3, SDHAF2, SDHAF3, SEC13, SEC23B, SEC61B, SEC63, SEH1L, SEMA6A, SF3A1, SF3B5, SFPQ, SGTA, SH3GL1, SH3PXD2B, SH3RF1, SHB, SHMT2, SIKE1, SIMC1, SIRAL1, SIVA1, SIX1, SIX4, SIX5, SKA3, SKIC2, SKP1, SLAIN1, SLC12A9, SLC19A1, SLC25A10, SLC25A5, SLC4A1AP, SLK, SMAP2, SMARCB1, SMARCD1, SMC1A, SMC2, SMG9, SMN1, SMN2, SMNDC1, SMU1, SNAP23, SNAPC3, SNAPIN, SNRPB, SNRPD2, SNRPD3, SNRPE, SNRPF, SNRPN, SNU13, SNX1, SNX6, SNX8, SOAT1, SOD1, SON, SOX2, SP1, SPAG7, SPAG9, SPART, SPATS2L, SPC25, SPCS2, SPOUT1, SPTAN1, SPTY2D1, SQSTM1, SRI, SRP68, SRP9, SRPRB, SRRM2, SRSF3, SRSF9, SSB, SSBP3, SSBP4, SSNA1, SSRP1, STAMBPL1, STAT5B, STEEP1, STIM2, STK10, STK24, STK26, STOML2, STRAP, STRBP, STRIP1, STRN, STUB1, STXBP4, SUGP2, SUGT1, SUZ12, SVBP, TACC3, TAF12, TAF6, TAF9, TAF9B, TAGLN2, TALDO1, TARBP2, TARDBP, TARS2, TBC1D13, TBC1D15, TBC1D22A, TBC1D4, TBCB, TBCE, TBL3, TCAF1, TCERG1, TCF20, TCF25, TCP1, TDG, TDRD7, TELO2, TES, TFAP4, THOC1, THOC3, THOC6, THOC7, THOP1, THUMPD1, TIGAR, TIMELESS, TIPRL, TJAP1, TK1, TLE3, TLE4, TLK1, TMOD3, TMPO, TMT1A, TNPO1, TNRC6B, TOE1, TOM1, TOMM40, TOP2A, TOPBP1, TP53, TP53BP1, TPI1, TPMT, TPR, TPT1, TPX2, TRA2B, TRAF2, TRAFD1, TRAP1, TRAPPC3, TRAPPC4, TRAPPC5, TRIM65, TRIP6, TRIR, TRMT10C, TRMT112, TRMT1L, TRMT2A, TRMT6, TRMT61A, TRNT1, TSC22D3, TSEN15, TSEN54, TSFM, TSLIG3B, TSN, TSR1, TSR2, TSSC4, TTC1, TTC33, TTC4, TTC5, TTK, TUBA1A, TUBA4A, TUBA8, TUBB, TUBB2B, TUBB4B, TUFM, TXLNA, TXLNG, TXN, TXN2, TXNDC17, TYW3, UBA1, UBA2, UBA3, UBA5, UBAP2, UBE2D2, UBE2D3, UBE2G2, UBE2M, UBE2O, UBE2R2, UBE2V1, UBE3A, UBLCP1, UBQLN4, UBR7, UBXN4, UCHL1, UCK2, UGDH, UGP2, UHRF1, UIMC1, ULBP3, UNC45A, UQCC2, UQCRC1, UQCRC2, USP10, USP22, USP30, USP48, USP9X, USP9Y, UTP15, VARS1, VASP, VBP1, VDAC2, VDAC3, VEZF1, VHL, VIM, VMA12, VPS26B, VPS26C, VPS28, VPS4A, VRK3, VWA8, WAC, WAPL, WARS1, WASF2, WDFY1, WDHD1, WDR18, WDR26, WDR33, WDR37, WDR4, WDR46, WDR48, WDR77, WIPI2, WRAP73, WTAP, XPO1, XPO5, XRCC3, XRN2, YAE1, YARS1, YJU2, YRDC, YTHDF2, YWHAE, YWHAG, YWHAH, YWHAQ, YWHAZ, ZBTB33, ZC2HC1A, ZC3H11A, ZC3H14, ZC3H8, ZC3HAV1, ZC3HAV1L, ZC3HC1, ZC4H2, ZFAND2B, ZFP36L1, ZFP91, ZFYVE16, ZFYVE21, ZNF100, ZNF181, ZNF302, ZNF318, ZNF346, ZNF414, ZNF428, ZNF512, ZNF598, ZNF609, ZNF627, ZNF644, ZNF740, ZNF771, ZNHIT2, ZNRD2, ZRANB2, ZW10, ZWINT
